Paper: PMC9977117
Gene lists read by software from the paper's tables and supplementary files (Rummagene). Names were converted to human gene symbols, whatever the organism studied; row order is not kept.

Column: keac466_supplementary_data.docx-6-aPL_IgG_IgM_positive_vs_negative
Caption: were included after exclusion of two patients with congenital or rheumatic aortic valve stenosis (**Supplementary Fig. S1**)  Click here for additional data file
Genes (7): XAF1, IFI27, IRF9, MX2, IFIT3, OAS2, IFIT1
